Paper: PMC10028805
Source: Rummagene, which extracts columns of genes from supplementary tables. Genes are given as human symbols even where the study used another organism, and not in the table's order.

Column: media-4.xlsx-Neuropeptides_and_NP_receptors-Neuropeptide
Caption: of 61 genes that produce at least one NP with a known downstream GPCR (**Supplemental Table 4**)  Supplemental Table 4. List of neuropeptides used in Figure 3, along with their cognate receptors
Genes (64): PMCH, NPY, PRLH, POMC, INS, UCN3, AVP, PYY, RLN1, PENK, NMU, UCN, CCK, PTHLH, NPFF, APLN, SCT, RLN2, PNOC, EDN3, NTS, NPPA, GNRH1, IGF2, NPB, NPPB, GHRH, CRH, OXT, AGRP, HCRT, EDN1, CALCA, KNG1, PDYN, CALCB, TAC1, TRH, GAST, IAPP, UTS2, APELA, GAL, NPS, NPW, IGF1, RLN3, GIP, AGT, PRL, LEP, SST, ADCYAP1, UCN2, GRP, NMS, GALP, VIP, EDN2, MLN, NPPC, NPVF, GHRL, CARTPT

Column: media-4.xlsx-Neuropeptides_and_NP_receptors-Neuropeptide_receptor
Caption: of 61 genes that produce at least one NP with a known downstream GPCR (**Supplemental Table 4**)  Supplemental Table 4. List of neuropeptides used in Figure 3, along with their cognate receptors
Genes (28): LEPR, GHSR, GPR160, EDNRB, GHRHR, SCTR, CRHR2, PRLR, NPR2, OPRK1, GIPR, UTS2R, CALCR, ADCYAP1R1, CCKBR, APLNR, TRHR, TACR3, OPRL1, NPSR1, PRLHR, NPR1, GRPR, INSR, CALCRL, OXTR, MLNR, PTH1R
